Paper: PMC5282739
Source: Rummagene, which extracts columns of genes from supplementary tables. Genes are given as human symbols even where the study used another organism, and not in the table's order.

Column: 12920_2016_Article_241.nxml--Sample
Caption: In total, eighteen clinical samples were obtained from the JSPFAD biomaterials bank of HTLV-**1**  Sample characteristicsF1F2F3F4F5F6F7F8F9F10F11F12F13F14F15F16F17F18
Genes (11): ATP5PF, F10, F11, F12, F2, F3, F5, F7, F8, F9, MAMLD1
